Gene lists read by software from the paper's tables and supplementary files (Rummagene). Names were converted to human gene symbols, whatever the organism studied; row order is not kept.

Genes (9): LNPEP LCN2 MOGAT1 RBM47 PM20D1 PLIN4 CA4 ACSM1 TMEM91
Column: fvets-12-1701332.nxml-Table_1-Gene

Genes (9): AMH MBOAT2 PSAPL1 LCN2 PM20D1 UCN3 KRT9 SCD ACSM1
Column: fvets-12-1701332.nxml-Table_7-Gene_name

Paper: PMC12730188
